Paper: PMC10800300
Source: Rummagene, which extracts columns of genes from supplementary tables. Genes are given as human symbols even where the study used another organism, and not in the table's order.

Column: 784_2024_Article_5509.nxml-Table_4-Unnamed_0
Genes (7): IL10, IL17A, IL17F, IL22, IL31, IL4, IL6
